Paper: PMC8869759
Source: Rummagene, which extracts columns of genes from supplementary tables. Genes are given as human symbols even where the study used another organism, and not in the table's order.

Column: fmolb-09-838148.nxml--Unnamed_0
Caption: or transported to other subcellular compartments, such as the Golgi complex and the lysosome (**Table 2**)  Sulfatases in nematodes and corresponding human orthologuesHeparan sulfate proteoglycan biosynthetic processSULF2STSGALNSLysosome (chondroitinsulfate, keratan sulfate)ARSBARSIARSJER, secreted
Genes (6): ARSB, ARSI, ARSJ, GALNS, STS, SULF2
